Paper: PMC9648005
Source: Rummagene, which extracts columns of genes from supplementary tables. Genes are given as human symbols even where the study used another organism, and not in the table's order.

Column: 12915_2022_1451_MOESM3_ESM.docx-0-Variable_name
Caption: the numerical variable’s names and actual mouse gene names is available in Additional file **3**  Additional file 3: Table S2. List of variables and mouse genes correspondence. All mathematical variables and the corresponding node in the network have names written in upper cases and do not reflect the official human or mouse nomenclatures. To relate those variables to actual genes more easily, we provide this table of correspondence. A related mouse gene name and NCBI ID is indicated for each variable. Nevertheless, this is not exhaustive since some variables represent a group of factors or a family of ligands rather than a single factor
Genes (31): IGF1, FRZB, GREM1, MAPK8, ATF4, DLX5, FOXO1, FGFR3, AKT1, IHH, DKK1, SOX9, ADAR, PTPA, SMAD3, HDAC4, CCND1, ATF2, FGFR1, GLI2, CISH, NKX3-2, TGFBR1, MMP13, STAT1, MEF2C, MSX2, ETS1, SMAD7, RUNX2, DCX

Column: 12915_2022_1451_MOESM9_ESM.xlsx-TF-Transcription_factors
Caption: of cartilage degradation, possibly by pushing chondrocytes to undergo hypertrophy and produce matrix-degrading enzymes [3**9**]  Additional file 9: Data S4. In silico screening predictions of combinatorial treatments. (Microsoft Excel Worksheet). This file reports the results of a screening of combinatorial perturbations. More particularly, it reports all conditions that lead to a transition towards a healthy chondrocyte (SOX9+) when starting from a hypertrophic-like chondrocyte (Runx2+). The first sheet reports conditions leading to such transition 100% of the time, between 99 and 90% of the time for the next sheet and so on. The TFs sheet references all the transcription factors of the model that could be retrieved in the result and that are less convenient to target experimentally (to define exclusion criteria for the experimental validation). The ‘Summary’ sheet, reports a list of conditions that might be interesting to test. It excludes conditions involving TFs
Genes (15): ETS1, ATF2, CCND1, FOXO1, RUNX2, MSX2, GLI2, NKX3-2, SMAD3, MEF2C, MAPK8, ATF4, SOX9, STAT1, DLX5
